Paper: PMC3311584
Gene lists read by software from the paper's tables and supplementary files (Rummagene). Names were converted to human gene symbols, whatever the organism studied; row order is not kept.

Column: pone.0034178.s002.docx-0-Human_Homolog
Caption: in three independent rounds of screening, many with clear human homologs (Tables S1 and **S2**)  (DOCX)  Click here for additional data file
Genes (29): XPR1 BOLA2 TUFM OPA1 VRK1 ELOVL1 XPNPEP1 HDAC9 TIPRL SC5D RPS12 MRPL15 CAP1 RPRD1A GAPVD1 CNNM1 GGA2 HSPA4 SLC13A1 GART SNRPA PSME4 ATP5PO NACA PPP6R1 CTDNEP1 NARS2 BLTP1 USP30

Column: pone.0034178.s001.docx-0-Human_Homolog
Caption: to Mn2+ toxicity in three independent rounds of screening, many with clear human homologs (**Tables S1**)  (DOCX)  Click here for additional data file
Genes (30): RPL31 DNM1 POLR2I GATA1 ZNF705A RANGRF SRCAP RAB6A GOSR1 RPLP1 SMARCC1 EEF1G PLAA ARFGAP1 RHPN1 DMXL1 SEC22A H2AZ1 VPS52 BIN3 ARL1 ACTR6 AP1M1 YEATS2 CFDP1 VPS53 APRT CNOT7 TESC STX16
